Paper: PMC5068725
Source: Rummagene, which extracts columns of genes from supplementary tables. Genes are given as human symbols even where the study used another organism, and not in the table's order.

Column: tp201591a.nxml--Abbreviation
Caption: an optimal set of 26 analytes using the LASSO regression method with 10-fold cross-validation (**Table 2**)  Table showing analytes altered in patients compared with controlsApoHApoA1MIFCATNCIL10IL1raRAGEIL8HAPTVWFA2MB2MSGOTIL13IgAPPPLeptinTESTFSHTSHIGFBP2AXLSCFFVIIACECGAVCAM-1Eotaxin
Genes (15): KITLG A2M BRD2 CGA CXCL8 TNC ACE GOT1 IL10 IL13 B2M VWF MIF IGFBP2 AXL
